Paper: PMC6708768
Source: Rummagene, which extracts columns of genes from supplementary tables. Genes are given as human symbols even where the study used another organism, and not in the table's order.

Column: v1.xml-Table_3-Enzyme
Genes (13): CYP2D6, WAS, CYP1B1, CYP1A1, CYP3A7, CYP2A6, CYP2B6, CYP3A5, CYP2C19, CYP2C9, PSME3, CYP1A2, CYP3A4

Column: v1.xml-Table_5-Enzyme; v1.xml-Table_6-Enzyme
Genes (7): CYP3A4, CYP2D6, CYP1B1, CYP1A1, CYP2B6, CYP2A6, CYP3A5
